Source: Rummagene, which extracts columns of genes from supplementary tables. Genes are given as human symbols even where the study used another organism, and not in the table's order.

Genes (2164): ZNF595 TMEM186 CERK MAFG TCTN3 BCO2 GSDMB KCNN2 SCD IFIT1 ZNF454 MARCKS PTPN7 GEM LHX6 CACNA1I ODAD4 ARID5B TMEM9B PDGFB COL2A1 SCRT2 TES TMEM39A CXCL2 TLCD1 AQP3 SACK1H GP1BB GINS1 TTC22 SCO1 IMP3 PGBD2 ANKS4B DBP EMILIN1 GBX2 MAPK8IP1 MRPL24 PRAF2 IMPA2 ZMYM5 YPEL4 STX5 NYNRIN PNP JAKMIP3 CDKL3 GPR68 PIK3R3 COLQ RDH10 OR2F1 FZD7 ALX4 GEMIN5 ZNF891 DHRS3 CTH GINS3 DNAJC3 GPRIN1 SLC27A6 CISD3 NOP56 ZNF367 ZBTB14 LCMT2 TPPP3 ARHGAP22 ACSM2B CENPX FFAR4 GGT5 ESCO2 VNN2 PRG3 DMAC1 GDF15 SLC33A1 IL11 NEFH ZNF786 RIMBP3B CCDC85C RHOH SEMA4G TMEM102 ZKSCAN2 POLR2D RC3H1 URB1 RTL10 ENDOD1 MOCS3 CASP2 PAQR9 TRMT61A MKNK2 MARVELD1 CDS1 MALSU1 ZNF771 LZTS3 BSDC1 TMEM232 SLX9 CSPG5 CITED1 MDM4 HOXB4 C22orf23 KIF18B ZNF572 PMFBP1 TMEM135 PPP1R26 LAMC1 TSGA10 DNAH5 ZFTA CT47A5 SIPA1L3 SLC41A1 SYT11 EML6 RDH14 HOXB5 SFTPB TRIM2 CD69 CXCR2 TNC MBD5 PHKG1 C21orf58 SDHAF1 LIMS4 COL6A5 HMBS GAS2L1 HERC5 KDM6B SLC22A15 C1orf35 USP2 BOLA2B APLNR KAZALD1 TMED7-TICAM2 CD320 ARHGEF39 PRDM10 ZNF696 RPUSD2 SURF6 NPHS1 ERVFRD-1 PRKCQ ENC1 PCDH10 PLSCR2 EXOC1L KLHDC7B FOS BCS1L TMEM25 PARP1 ADGRF3 EXOSC7 ADISSP ANTXR2 PIGW CHST2 GRAMD2B NSUN2 CASTOR1 SELENOS CAD GOT1 ETAA1 MUC15 SMAD7 SLC28A1 TBC1D15 TBX3 TOR3A KAT14 TSPYL6 GPR85 NKX3-2 DNAAF10 B3GALT6 ADAM17 PTGS2 SOSTDC1 C10orf105 SLIT2 APLF TBC1D3L ANXA1 ZNF660-ZNF197 CCNE1 ANKRD53 PRPF4 ADAMTSL2 IL23A TSC1 CHMP6 INSIG1 ZNF782 PATZ1 ABCB11 SIGLEC9 SLC7A11 RBM38 MAEA GPRC5A IL33R HOXC4 PPP1R16A DNAJC28 NACAD LOC102723655 XXYLT1 TP53TG3B CELF5 NPC2 IGFBP4 PNRC1 ADAMTS6 PRXL2B FAM120B MYO5B ZNF132 ABHD4 LOC102723407 ELK3 ZIC5 MLH3 TFE3 GHRL EID2B FTSJ3 ZNF529 UXS1 WNT16 NCOA5 SYNJ2BP-COX16 ZNF723 EIF1 SLC6A19 EFNB1 SLC26A4 DNAJB5 SALL2 KLHDC8B CLK2 ALOX12 EGR1 TCEAL7 CDCA7 C21orf91 SCRN1 ADH4 FABP5 TMEM201 ZNF551 CD300A GAGE10 MAT2A FUT8 RDH5 RHOF ISG20L2 LRRC37B PRMT2IP CMPK2 NLRP3 FILIP1L LMNB1 ANGPTL4 ZNF222 UGT2B28 BARD1 CDC42EP4 TNFAIP8 NFIL3 C1QL3 BSN CCNI2 PITX3 MPV17L2 ABHD15 FRAT1 TP63 ZNF697 LOC112268437 ZMYND19 USP6 ACTB AS3MT DIPK1B HS6ST1 LRRC8E SLC41A2 RAB27B SEMA6B MSC MT1G MECOM TNFRSF10C TAFA2 LRG1 NFKBIA LOC102724023 OR2W3 ZHX1-C8orf76 TP53AIP1 DSCC1 PTPRH DNAAF5 RASGRP1 SLC16A9 H1-6 CMTM6 C1QTNF1 PLXNA1 LRRC39 SEMA7A ADGRA2 ULBP1 PCDHA9 TMEM184A REL ARID5A HERPUD1 MYC FZD4 CSPG4 MRS2 LURAP1L NEURL4 PFKFB4 MUC3A ABCF3 SUSD3 MCHR2 F2RL3 TP53TG3C VASH1 TIMM21 RTN4 OSR2 LYSMD3 MTLN SEL1L GFI1B C9orf40 CCR10 RRP36 PTGES2 KREMEN2 ZNF777 ANO5 ATF5 RAB8A ID3 CTXN1 ALKBH4 CCR7 ZNF883 BCL6 IGFBP5 IFNAR2 RAB11FIP1 GAPDHS DYDC2 NRARP EDNRB PPP1R15A ARSG CHAC2 KCNG2 IFIH1 NXPH3 LDLR SIGLEC7 GRWD1 ZBTB42 SULT1C2 CABP4 WDR89 CELF2 KHDC1 MARS2 ZBED1 POLRMT LRATD1 SP5 ZDHHC22 USH1G PUS1 NOTCH2 PRTN3 MICALL1 SNPH ZNF439 NDRG1 CPT2 POLE2 GDNF SLC19A1 IKZF1 GCHFR NFKBIZ CSTF2 CCNF PDE3B ZAR1 MAGEA4 TBX19 DPH2 PNPLA1 CRYBG3 EN1 TUFT1 LCN2 ST3GAL2 CLDN9 SSH3 MS4A4A IER5L CT47A6 TCEAL9 IGSF6 C5orf63 ENDOG ATG2B THBS1 FAXDC2 PIP4P2 CHRNA10 NCR3LG1 THSD1 ANKRD30A RAPGEF2 HAAO CSMD2 ZSWIM3 CDKN1A TFAP4 INTS5 CR2 CIRSR ZG16 HTR3B CSTF2T HIC1 KCTD11 ABAT H4C11 RNF185 TRIM32 ITGB2 C10orf71 MGAT2 SNRNP25 MMP11 METRN SP8 HMGCS1 DEXI TRIP13 WNT3 SLC25A19 ADO C19orf25 PITX1 LRRC20 SPSB1 FBXO41 CT47A12 THEMIS PIWIL2 CFAP298-TCP10L WDR3 ZNF747 TVP23B LIPG PHETA1 CFAP157 RNF26 RASGRP3 CDCA2 USP51 AREL1 SRGAP1 FRZB ACE2 FAM181B TARS2 POLR3H ANKRD39 ADAM19 IAPP SRM PCDH12 CRYAB SAT2 DNAAF1 JUND KIAA0040 SAMD9 ACER2 KLF6 FHIP1A PRSS23 PPP1R15B ACAN NUDT22 TMEM88 NDUFAF8 PMPCA PRKD1 SGTB IDI1 IL18RAP NLRP12 IYD NEGR1 CORO7-PAM16 TVP23C-CDRT4 PTK6 CCDC188 TBL3 NOL4L CCNQ CXCL1 C1orf226 SLC35C1 CBX6 SERPINA1 ZMIZ1 ALDOB DDX28 SRSF7 BRI3BP GOLGA4 LRRC70 RECQL4 SARAF UBTF CCL4L2 ACSS1 TEX15 LRRC61 KNOP1 NFAT5 MYH15 LRRC32 AGAP3 SLC29A3 GFPT1 TELO2 RRAD METTL13 NAMPT ZFP36 REXO4 C1orf74 PDF MTCL2 ZFAND5 LMO2 RFPL4B RGS16 PRR12 SLC16A6 RPS6KA5 CMYA5 CD101 OR8B12 UHRF1 ZNF629 FPGT-TNNI3K FSTL4 SLC40A1 FAM124B DTYMK KCNK12 SPATA33 FGF10 PPARGC1B PIK3R2 RUVBL2 SSX4B ZNF584 DNAH10 PANX3 IL6 HAND2 ZNF319 PPP1R3D ACSL3 EXTL2 EPX CENPB GDPD4 TNFRSF10B S1PR1 TRIM47 LDB1 CNTF LINGO3 ABCB1 LINGO1 IAH1 LOC102724159 TTC16 RITA1 CLK1 SEMA4C MYBBP1A ZNF672 QTRT2 FAM13B THAP7 FRG2C UCP3 RHBDL2 ZNF469 OVCH1 CCDC198 LOC100288966 FBXL19 SEC24D OTULINL SPOUT1 THBS3 THEM4 THEM6 NEIL2 ASCL2 TNFAIP8L2-SCNM1 HILPDA PAPPA2 ABO POTEB3 LIMD2 TAS2R5 TOE1 NACC1 DRP2 TLNRD1 UBE2H KLF1 MNDA TIMM8A TP73 SIGLEC12 TTI1 PRR5L ASB18 PROSER2 GTPBP2 NDUFC2 SEPTIN5 NPFFR2 MRM1 SLC27A4 SLC22A4 CT45A6 ZNF74 VANGL1 FOXA3 PCYOX1 ASS1 TEDC1 SCIN CAVIN2 STXBP5 THSD4 PARD3B EXOSC2 TANC2 MEF2C JAG1 CCDC9 THNSL1 FADD TRPA1 SLC5A6 CACNG8 DDN ADARB2 SLC25A25 DMGDH CCDC8 PWP2 SP2 COG8 HID1 TRMT61B RNF180 UMPS HELZ2 HBD IPO11 MSMO1 OR2A1 SUPT16H TMEM177 SLC10A4 PDXP C1orf216 KICS2 DHRS9 CIMAP1C CREBRF RASL11A MIF TSC22D2 FCGR3B CLSTN2 AQP1 HSPB3 CHPF AGBL3 EDARADD NEU1 SLC9A3 FAAP100 GOLGA6L10 LETM1 SQSTM1 TM4SF19 HTRA1 PRICKLE1 SH3PXD2A IRF2BP1 PPP1R14A ADCY3 C17orf58 PIMREG ZFAND3 PAK1IP1 ANKRD55 TP53INP2 ITGB1BP2 CLCN6 DNAJC11 HYAL2 TMEM158 DUS2 MRTO4 TMEM250 GABRE RAB20 SPRY2 GPRIN2 GP1BA DCHS1 PALB2 SAMD4A CPZ POGK CPO MTRES1 KCNK5 ZBTB45 CD48 CCDC13 MMP14 NECAB2 TBC1D3 CT47A3 ZNF816-ZNF321P SERPINB8 RGS3 TSSK6 SMIM10L2A OTUB2 OR8A1 PRMT6 ZMAT3 CCDC146 FICD SDC1 CPEB4 BTG3 GTPBP4 LRFN1 TBC1D2 OASL MAP1B LAMP3 BMX KCTD15 ZC3H7A AKAP19 SIVA1 GPATCH4 MBNL2 SMIM12 CHST10 SKI SLC34A2 FRMD8 RUNX1 CORO1A SERF1A CNPY4 DDIT3 DNAAF19 MMP24 TUBAL3 APBB1IP SPTBN2 RGPD8 SLC16A3 VSIG4 ICOSLG MEX3D IL32 UBC LYAR ST3GAL6 STK32B GAMT RPP40 PCDH11X TRPV6 COL1A2 STAB1 CCL5 HLX CD300LG SGSH LANCL3 ZNF879 MRPS26 CPEB3 KCNJ13 DLX1 BRD3OS ACSM5 TEF CELSR2 SHC4 RASL11B FOXA1 TNRC18 TMEM115 CARD14 MSRB1 KLF2 TLE3 INKA2 APOL6 ARMC7 MBLAC2 CECR2 FUT4 DCST1 DGCR2 ZNF778 PANX1 LPCAT2 CXCL8 KCP NMU IER3 TMEM41B OSGIN1 TBC1D3D ZNF324B ADGRG5 HES1 LOC102724971 FDXACB1 TNFRSF8 DHODH LBR PCDH1 GTPBP3 TLR1 SMIM14 PLXNA2 TSHZ1 FASTKD3 MCAT RRM2 POP5 TUBA3E ACSM2A CT47A9 EDEM1 TMEM52 SACK1D MTHFD2 MAEL TNFAIP3 CHID1 LOC112267992 RPP14 SLC30A10 TNS4 LTV1 CCDC174 OPTN EXOSC3 PKD1L2 COA4 HDGFL1 CDC123 NLK MIEF1 CISH BBC3 CYTH4 KLHL4 GAS6 CCNL1 SLC49A4 PRDM12 RGS19 GAS2L3 SAP30L INPP1 AMIGO2 ZFPM1 SPX MMP15 SREBF2 CCDC116 KLHL24 PFAS NEDD4L ABHD16B HMGCLL1 TF B3GALT2 RIMBP3C DISP2 SCN4A INKA1 ZNF30 IRS1 XIRP1 ASNS MSH6 BBS10 MAML3 KBTBD8 SUFU RNF103-CHMP3 FPR3 RNF208 BUB1B-PAK6 RLIG1 WDR35 SLC6A16 HEMGN ZBTB24 CRELD1 NME1-NME2 TMC5 GEMIN7 P2RX7 H2AC8 CFAP70 MEF2B SLC6A13 CELSR3 ARVCF TBC1D3G CCN1 PALMD ROM1 CLEC4A SVOPL HBA2 DCTPP1 SERINC1 FZD2 FAM86B2 DUSP4 PPEF2 NRTN WDR74 LOC105372704 TRMT10C ALDH1B1 IL20RB GNB1L MAP10 GEMIN4 SLC35G1 CA13 RAB9A BCOR RASSF7 TSSK2 SH3BGR ST20-MTHFS CLGN BTBD18 ADH6 PTGDR2 WIPI1 WHRN PAQR8 LIPT2 MS4A6A HIRA MECR L1CAM TMEM63C ICMT STK40 SLFN14 POLR3G EIF1B CRYBG1 DARS2 SKP2 TRIM16 MKI67 YPEL5 FZD8 MVK STAT5A RHOB CFAP58 TESK2 SEMA3F ITGA11 MLXIPL JAML CPTP MRPL17 SLC25A10 GALNT7 CLCN3 PHF1 COQ10B KLF4 GLUD2 MRPL16 SLC23A1 ERV3-1 SMIM1 SPRR2D NDOR1 SLC26A11 TSLP OR4F21 OTUD1 ABHD17C MATK THAP9 ACTC1 WWC3 TREML4 PBOV1 TTC4 CCDC17 TIGD5 MAPK6 SCAND3 CDCA4 ASB13 SAT1 RCL1 MYH10 PRSS57 PES1 STARD4 GRHL1 OR8G1 CYP2E1 ALPK3 MAP2K6 TBC1D3C DCAF4L1 CARD10 BRCC3 ZNF48 HSPA5 C6orf47 TNFRSF9 RFPL1 PLXNC1 MAP1LC3B2 RIT1 RBM14-RBM4 CADM4 OR8G5 HSD3B7 COL3A1 BOLA2 ZBTB21 CCBE1 SMIM3 CNKSR2 NR2C2AP NDC1 NAT10 CENPV RIC8B KCNJ15 CACNA1F CCDC186 CYFIP2 MIXL1 LETM2 FJX1 HVCN1 NECTIN4 ATP1B4 PPP1R3G SLC9A1 SCO2 CD84 LOC107987236 NIPAL3 FGFR3 H2BC26 SHQ1 RAG2 KBTBD7 NETO2 VAT1 BGLAP HBP1 OXSM RBM33 CLDN1 REC8 C4orf46 ZNF587B ELAC2 IFRD2 EPPK1 KIAA2013 SLC35B4 RPTOR CTDSP1 INHBE TMEM191C PRR19 MEN1 JMY PYCR3 JUN TNFSF15 IFT70A KCTD7 CREB3L3 VWA1 SLC17A7 THRSP IER5 TUBB4B CHAMP1 TRIM26 CLCN2 TEDC2 SLC33A2 RARG FAT1 ADAM15 PRR5-ARHGAP8 NBPF4 PKDCC UFSP1 DDX23 PCDHB9 SHMT1 ARMCX1 THOP1 FOXA2 FSBP COA3 CASS4 GYG2 KRTAP5-1 SRPK3 ASPNAT CHD2 RGS2 PMAIP1 ST6GAL1 TGIF2 ZFAND4 RENBP CYTIP IVNS1ABP RBFA POP1 FASTKD4 GAGE13 DEPP1 MMACHC PEA15 UBL4B GPR75 CDKN2C SGCG H2AX PODXL2 CCDC85B IDI2 PATL2 SRL JMJD1C ANKS6 PTPN21 CTDP1 LARP6 PGAP4 GPR61 MGAT1 CNTNAP3B NR5A2 CCDC39 FNTB LIAT1 AP4B1 KRT13 SAMD11 SOX12 TRPS1 CBR1 CORO2A DNAAF2 WDCP DDX60 RALA HS3ST3A1 PAQR4 RGPD2 SNAPC4 ABLIM3 LRRC8D HSP90B1 SMTNL1 WBP2 SAC3D1 PANK3 MYEOV ZNF80 KHK SLC12A9 AFF4 PASK MYLK2 E2F2 ZNF175 ID1 NECAP1 C4B_2 SNAI3 HSPA13 NRROS RND1 SLC26A7 RABGGTB L3MBTL3 BGN ADORA3 STPG3 OTX1 MMP9 CNGB1 MINPP1 LOC102723996 ARMCX3 TMEM97 ITPRIPL1 MYO18B CREB5 NCBP2AS2 KCNA7 THEMIS2 DUSP9 NOP2 GYS1 CLIP3 DEPDC7 DACT3 ARID1A RASSF8 CHPF2 S100A9 BCL2L11 ZNF691 IFIT3 FAM53C MYD88 BATF2 ADGRB1 KIT EIF3B ICAM3 HPGD LRRC47 POTEF MATN1 FPR1 SIX1 NUP62 SSX2 EFNA4 SNAP47 PPP1R9B AKAP1 GJD3 PYCARD PANK1 ZNF485 ANKFN1 FAM131B CPLANE2 NLRP2 EFCAB8 PLEK FCGR1A SLC8B1 GTF3C4 TSFM ANKRD37 CCSER1 TAC1 MANF CTSK CCNE2 TRIM73 NAALAD2 SLC38A10 EBNA1BP2 ZNF576 SLC39A3 CLC HMX3 ZBTB10 ZNF765 TACC3 B3GNT8 TST SEMA5A HPS6 PLGLB1 EPOP SPSB2 MIOX DPF1 POLD3 TSPAN14 LOC100652777 ZNF689 GCNT3 LRR1 ALDH8A1 ZFP69 RRAGD NFE2 NR4A1 PRF1 NOS3 HEG1 MEX3A PRKAB2 GADD45B FER1L6 TMEM150C SAPCD2 PRDM9 SRD5A2 ZSCAN32 FBXL6 GASK1B OR2T8 RRAGC TNFAIP1 ZNHIT2 MAGI1 ARFRP1 CCL16 ZDBF2 MAP2K3 MAP1LC3B SLFN5 IL1A IFNL1 WDR4 FAM171A1 IFFO2 PTGFRN NDN SUN3 VCAN PRR3 MRPL46 C1GALT1C1L PRDM1 PLGLB2 NUPR1 TMEM269 MCM10 STRC BEX1 DNAJB1 KLF7 VWA7 IL21R OR2H2 PRND EBPL RAX2 PTGR3 HEATR3 GPR183 GPER1 TOMM40L VOPP1 FBXO5 ABCA1 GP6 MTMR11 MGP CDH15 SH2D1B CD93 CCM2 SMIM29 COMP C11orf96 TMEM164 CPEB2 TLCD3A SPN TRAF6 ANKRD10 TSEN2 F2RL2 GPRC5C CCDC51 OR2A4 FAXC NR2F2 TWNK STON2 BTN2A2 KANK2 GP2 CSK WT1 PLXNB2 CEBPZ RNF145 ZNF474 BCKDK CCDC71 SPIN4 CT47A2 HAVCR1 SPC25 AAK1 DUSP8 AREG TET2 USP20 SLCO1A2 RFX3 STARD7 ARHGEF40 ACBD3 NCEH1 ADGRG4 RFPL4AL1 PIM3 CCDC92B SLC24A2 MGAT3 CLP1 DRC1 ETS1 ASPHD2 ZIM3 PLEKHF1 CSRNP1 NAB2 GEMIN6 CLBA1 HS1BP3 TMEM125 SFT2D3 ESPL1 POLR1G PKD2L2 KRABD3 ABHD10 PLCH1 AGPAT5 ZNF470 F2R PRKX PLEKHG1 SIPA1L2 RGPD6 SYNGAP1 FOXL2 RPP25L EPHB4 NEU3 TREM1 CFAP107 GCDH DND1 TMEM203 FMC1-LUC7L2 THAP11 PAOX AAR2 SLC12A8 ZNF362 RIOX1 BACH1 HMOX1 MAK16 MYH7 TOR1A RIPK1 EGLN3 TRUB2 CEL TAMALIN GADD45A DNHD1 PRG2 PATE4 IL17RB FLCN ZNF239 KCNJ8 LUM TENT5C TOMM5 ANKRD13B BDH1 ATP6V1C2 DYRK1B PAX6 ST8SIA6 RPL7L1 ZNF460 PPAN OR51E2 ZNF521 XIAP AHNAK2 GABRR2 CXCL3 STEAP1 PRADC1 NPPA RAB31 CXADR LMTK1 JMJD4 BEND3 CALCA GPR162 TNFRSF1B FGD3 NR2F6 BCL2L1 IGSF3 IFI16 TSPAN18 CXCL10 TRANK1 NLRX1 ANKRD63 NOS1AP RELB EFHC2 PRG4 C4A ZNF296 ZNF792 MRM3 RNASEH2C ATP1B1 ERVMER34-1 H1-10 MAFF NEDD4 SMOC2 ANXA2R MRPS34 TIMP2 ZNF518B ZBTB47 VSTM2A PNPO GCSH JAG2 SLC37A4 CCDC137 ZBTB9 C4B VWC2L UBAC1 ZBTB43 MAP3K11 EXOSC4 MPP7 ID2 LHX4 HGH1 SLC16A13 STOML1 MRPL28 CERS4 FUT1 WDR17 SPRY1 H1-2 TP53TG3E SERPINA10 NHLH1 HOXB6 FTH1 NOP16 POPDC2 ELAC1 MMP24-AS1-EDEM2 NPY1R ELMO3 MRPS17 HMGB3 MESD USP13 STMN3 STEAP3 DHCR7 SEMA4D SDC2 MID2 NR1D2 EEF2KMT UBQLNL GLTPD2 LAMC2 NPR3 CHSY1 SLC37A1 PLA2G4C CAVIN1 ELFN1 FNDC10 ZNF678 TRMT6 CEBPD CDIP1 FAM107B DDR2 ARG2 CLN8 DDIAS AKR1B1 POU3F2 ZNRD2 LOC107987433 BARHL2 RIMBP3 CFP EFNB2 MAGIX AMER1 DGCR8 EIF2AK3 FNIP1 H2AC15 BCAR3 GSTA2 NFKBIE WNT5B MXD1 TAF1D TXNDC2 ARAP2 SLC2A8 ARK2C LGALS3BP WDR86 TUBB1 ADGRE2 HNF4A THAP1 DIXDC1 CFAP61 GRK5 SLCO4A1 CAVIN4 UTP15 CFAP53 LRRC45 ZBED6 C5orf47 DUSP1 ZNF143 CCND1 SYNE1 MANSC1 GOLGA6C TMEM223 LINGO2 TOR1B KLHL38 CACNA2D1 UFM1 MYBL1 PRPH SH2D1A ARAP3 UNG RSRC2 DLC1 C1GALT1C1 EMILIN2 ASIC4 B4GAT1 RB1CC1 POU4F1 ZNF813 CLEC2B CD24 C6orf132 MUC20 BRAT1 RELL2 NTHL1 CSF2RA RRS1 GFRAL IFIT2 PPP2R5B KLHL17 ATP8B2 ODAPH AKNA PELI1 CDON DHX33 CREM OGN BTRC RAB5B NUTM2E CXXC5 FGFR4 CXCL11 INHBC TYMP USP27X OSER1 NPTXR SIGLEC5 ISG20 HSD17B1 HTRA3 FAM217B ACHE HLF PIM2 SERINC4 GNB3 GLP2R PCNA LARGE2 SAXO4 TANGO6 GFOD1 DDX31 ABT1 HLTF APEX2 TRIB2 UGT2B17 POMGNT2 DNAAF11 ARHGAP39 PHLDB1 NEO1 PLAC8L1 SESN2 DNAH17 WNT10B FOXD2 BEGAIN ZIC2 DOLK BEX2 RGS14 MYLK4 APOBR HBEGF GKAP1 NAGPA G3BP1 UBXN10 MFHAS1 TMT1A SGK1 ATP6V1B2 NTS RFTN2 C1orf210 BEST1 MIEF2 FAM114A1 CSRP3 HHEX KLHL6 NCLN TIGD3 BICD1 ELAPOR1 CBFA2T3 RAB26 GAB2 NAT1 SOX18 SNAI1 RAB30 POFUT4 MID1 ZNF382 ZFYVE21 LHX9 ACVRL1 TIPE2 RIN3 PEX12 ANKRD23 H2BC21 HKDC1 TMEM231 IL10RB SLC9A2 RASSF5 TMCO6 CHST14 FAM78A NAV2 ABCG1 EGFL7 SUV39H2 GAL3ST1 CDC50B PTPRR HBQ1 GFI1 FAM229A LSMEM1 ATRIP XBP1 CCDC102A LFNG C6orf120 DUSP16 KIAA0930 RPS6KA1 PTCH1 ZNF607 MLYCD SLC35A4 MCM3 NACC2 PMF1-BGLAP SLAMF7 FAM180A KCNN4 LRFN4 SNN SPTBN1 SDCBP NIBAN1 GCLM MBD3 HNRNPAB MX1 ERN1 MACF1 PCOLCE2 SYT14 TBC1D3H SLC27A2 CEBPG CLIP1 SELENOI MAGEB16 ARMCX6 PGR METTL27 GPR63 CTAGE4 FZD9 PKD2L1 DNMT3A RBBP9 KLF11 RRP1B MCCC2 PTPDC1 DAPP1 UQCC4 SLC22A5 SLC3A2 TCF19 RGS9BP DUSP7 HSDL1 MED11 AKR1D1 MGAT5 CFD TMEFF1 DGAT2 PLPP3 GLOD5 ALDH1L2 NIF3L1 ZNF510 DUSP3 WBP1L HSPA1B N4BP2L1 CD5 MRPS12 GDF11 ATP6V0D2 PARS2 ABHD14A-ACY1 CLIC4 CD80 ACOT12 TMEM272 HSPA1A PATL1 PIP4K2B SIGLEC11 RHBDF2 PSD4 LHFPL5 SASH3 FANCM TDP1 RPUSD1 FNDC3B TSSK3 KLHL23 FAM186A PNPLA8 SPRR3 FYB1 SRSF8 RNF8 HSPB6 GPR176 MYB GHR PACSIN3 LVRN BLOC1S4 GPRC5B NFE2L2 TUSC2 PAG1 OSCP1 CLPTM1 NHERF1 C11orf24 BRSK1 PHB1 SLAMF6 MRM2 IRS2 EPOR ZNF165 GTF2IRD2B CXCR6 TMTC2 MYOM1 DERL3 EED ZDHHC23 DOK1 SAMD8 BACH2 UPF1 ANKRD33 OLFML2A ANTKMT LIN28B ZC3H10 JRK ZNF202 P2RY10 TCP11L2 RGPD1 MTERF3 KCNC3 PXYLP1 H1-4 PCNX3 HSD17B3 EID2 IL17B PEX11B MEX3B C11orf42 SLC1A2 KDM2B AGMAT GOLGA8G C2CD4A IFT20 CCNO WDR18 TCF15 ZC3H6 NTSR1 LMNTD1 DHFR2 ZHX3 LRRTM1 NBL1 DAG1 CHRM4 DHRS13 PGBD4 NHLRC2 PDE7B FOSB PAGR1 TSC22D3 FIGNL1 SGCB AARS1 TLR5 URB2 FGFBP3 RASGEF1B FCGR2B EFNA3 SELENOK GATD3 CRYBG2 CYBC1 WDR24 LRRC49 SSUH2 CCN2 DUSP10 SLC25A32 FBN2 GUCA1B RRP1 ASDURF CLIP4 POLR1B ANKRD30B RPP25 VWA5A CEBPE C21orf140 CYP26A1 TUBB4A ZNF512B ACTL8 TRIB3 POLR1A CNN1 PRR4 SMIM35 UAP1L1 ZSCAN16 KCTD12 MCIDAS SEC24A OVGP1 KRT17 FREM1 ATF3 CCDC169-SOHLH2 CCDC86 PIGM IRX5 PTGIR CABLES1 PDCD2L SYT10 ST6GALNAC3 ARRDC4 ERCC6L SCN7A RCAN2 DLL4 VN1R2 SEMA4B PCNX4 ZNF395 DNAJB11 RESF1 FEN1 EID3 HELZ ARHGAP11A INAFM2 ABCA4 YDJC TSEN54 SLC66A2 FBXO32 ZBTB16 RAVER1 TMEM160 TMEM200B HSD11B2 GABRQ ABCD3 LOC107984876 MMRN2 DNAJB9 ZC3H4 TFAP2E ZBTB20 GABARAPL1 SGSM1 ZNF311 ARFGEF3 RAB3A CA4 JADE2 MCC LIPC CBX2 C1orf54 PACRGL KRT2 FCRL1 FZD1 POLR1F EXOC3L4 AEBP1 UBL4A SACS PIK3R1
Column: mmc2.xlsx-1594611155228113236-Gene
Caption: Supplementary Table 2.xlsx

Genes (14): NFKBIA STAT5A CDKN1A TET2 BCL2L1 DNMT3A KIT FTH1 MYC CSF2RA TP53AIP1 FOS RUNX1 BCL2L11
Column: mmc6.xlsx-Sheet1-Gene
Caption: Supplementary Table 6.xlsx

Genes (1974): LSMEM1 SAMD11 PTGR3 SLC29A3 CCR10 LIPG C21orf58 CCL16 PRR12 TST MUC20 MEN1 UNG VN1R2 ZIC5 PANK1 ABT1 OSGIN1 TRIM26 CCDC92B DNAJC28 PWP2 DDX28 MAP2K3 GGT5 DOLK SHC4 F2RL3 PTGDR2 SIGLEC11 PALMD WT1 KCNN2 PRICKLE1 SLC35B4 PYCARD TRMT10C TCEAL9 TRMT6 EXOSC2 CHST10 MANF ZNF470 LOC107984876 CYP2E1 FRMD8 SCIN FZD7 LRFN1 TIMM8A SLC27A2 ATP1B4 CABP4 PIGW H2AC15 MLYCD DCST1 FTH1 CPTP KLHL17 CDC50B SERINC1 POP5 METTL13 DMAC1 HEATR3 TIMP2 CORO2A NOP2 LAMP3 SMIM14 PODXL2 LARP6 MTMR11 USP27X FAM114A1 GCNT3 SLC27A6 SLC12A8 CCN1 EDARADD LINGO1 TXNDC2 NR2C2AP SELENOS P2RY10 MMP11 EFNB1 SPRY1 PRADC1 SERPINB8 CSPG5 KLHDC8B ZNF74 VNN2 CCNF C11orf96 CADM4 RNF8 WNT5B PHF1 ADGRB1 MEX3D PROSER2 NMU EED ADGRA2 ZBTB24 KIAA0930 ZNF629 PLXNB2 ELAC2 BRSK1 NR2F2 THEMIS2 IFT70A NAGPA MRPL16 RPUSD2 FER1L6 PATL1 KLF7 TMEM232 MGAT2 BRD3OS TMED7-TICAM2 ISG20L2 MICALL1 LCMT2 ALPK3 MMP24-AS1-EDEM2 GHR ZNF691 ODAPH ACSM2A NACC2 SLC37A1 PCDH10 DIPK1B GSDMB HERC5 IRS1 GLOD5 SDC2 TFAP4 DDX23 S1PR1 IFNAR2 ST6GALNAC3 SLC16A13 TMEM158 NLRP3 THRSP HAND2 POP1 JUND HSD17B1 STX5 USP13 TUBAL3 PDGFB PAK1IP1 SMIM35 TNFAIP3 TRIM16 ZNF792 TSFM NR1D2 TRMT61B RFTN2 ST3GAL6 MARVELD1 RNF180 INSIG1 CYFIP2 HSPB3 DOK1 EML6 STARD7 FGFBP3 TGIF2 CENPB WBP2 DGAT2 QTRT2 SRL ZMYND19 HBD NBPF4 DNAH5 ENDOG HNF4A ASDURF CLEC2B DUSP7 PCNX4 ZNF510 GATD3 POLRMT ZNF485 RGS3 CCDC13 CLGN TMTC2 SCD PTPRR TAFA2 PRMT2IP DNAAF1 UBXN10 SAXO4 CRYBG3 ADH4 SIVA1 KAT14 FAM171A1 C9orf40 KIAA0040 RBM38 DNAAF5 TSPAN18 APBB1IP SACS SIPA1L3 TNFAIP1 RND1 RHOH GPR75 ZNF551 TLNRD1 MEF2C HKDC1 ZIC2 ABCG1 CFAP58 ZSCAN32 KCTD11 VANGL1 EPOR LFNG F2RL2 LDB1 SDHAF1 ZNF786 WDR89 ZNF80 ACSL3 CXCL1 PNP TUSC2 CCSER1 LIPT2 SH2D1B CFAP107 IFRD2 TOR1A PPP1R26 FAM229A NEO1 SLC12A9 PANK3 PRF1 NLRP2 SAT2 SLCO1A2 CD24 RDH5 LRRC61 RCL1 PLA2G4C CXCL10 TDP1 COL6A5 SLX9 GCDH UMPS SLC66A2 TENT5C FBXL19 ZBTB9 SP8 CHMP6 LRRC8D RPUSD1 CHPF TMEM135 ANGPTL4 ZNF512B ERCC6L GINS1 GTF2IRD2B MRM1 ZNF132 ARG2 ZNF165 SGSM1 STPG3 RAB3A RPP25 SMIM10L2A ARFGEF3 GOT1 UBTF FOXL2 SACK1H TBL3 KAZALD1 LIAT1 LOC102723407 POU4F1 GP1BA KLHL6 TSC1 IVNS1ABP IL6 MFHAS1 CSPG4 NIPAL3 FBXO5 CHRM4 FBXL6 MAT2A ARK2C MAFF ZSWIM3 NFE2 FLCN CCND1 KBTBD7 CCDC198 DNAJB5 CBX2 RFX3 CNTF CCDC39 ARHGEF40 TP53INP2 FAXDC2 EDNRB VWA7 PDXP SEMA3F INHBE TACC3 FCGR1A TP53AIP1 HSD17B3 TMEM177 RTL10 SRPK3 BCOR PAOX SLC26A11 CPLANE2 IER5L C1orf74 PMF1-BGLAP OASL GFI1B BTBD18 KHK CACNA1F GEMIN6 NEIL2 TNS4 CRELD1 NR2F6 WDR35 IL23A SCO1 SP5 MIXL1 IL1A TMEM200B CISD3 ADO PFKFB4 EIF2AK3 NDC1 GEMIN5 ZNF202 EPPK1 COQ10B NECTIN4 NLRX1 CREBRF VCAN CFP RBBP9 MRS2 SEMA6B AQP3 CT47A5 FAM217B DDIT3 THNSL1 GPRC5C ZFP36 SUN3 POLD3 SLC22A15 IAH1 ZNF813 SNAI3 NTS NPC2 IL21R NEGR1 FNDC10 RNF26 NECAB2 ZFPM1 STEAP1 ITGA11 ESPL1 BOLA2B C11orf42 MEF2B PIP4P2 LHX4 PLEK WNT10B CLK2 SASH3 RHBDF2 B3GALT6 HAVCR1 NFKBIZ ANTXR2 DBP SLC25A10 FAM13B SPN CORO1A SMIM1 ZNF584 ACOT12 MCM10 UGT2B28 ELK3 ACTL8 TSPAN14 H1-4 DNAAF11 DEXI PRPF4 XBP1 OPTN CLIC4 POFUT4 RIOX1 PSD4 GLP2R ARAP3 SLC24A2 XXYLT1 EDEM1 SPTBN2 SEC24D TNC ZNF696 USP2 ZFYVE21 DPF1 CMPK2 TMEM160 DDX60 TYMP CARD10 DTYMK PTPN7 ANXA1 HMX3 ITGB2 EXOSC4 C21orf140 CFAP53 DDIAS RDH14 SELENOI BATF2 PACSIN3 KCNN4 SALL2 TMEM203 NOTCH2 PITX1 LRRC20 MAEL ADAM17 AQP1 NUDT22 CAD PMAIP1 PIGM MID1 HMGCS1 CDKL3 NFIL3 GHRL IER3 CXCR6 GTF3C4 KLHL23 EXOSC7 GOLGA4 EIF3B HBA2 RARG MAP1LC3B MRPL28 ZNF518B SLC9A2 MYEOV C5orf63 C11orf24 EMILIN1 JMY HDGFL1 CTH ZNF367 ADAMTSL2 CEBPZ YDJC PXYLP1 SLC23A1 ZC3H10 EEF2KMT MAGEA4 PRR19 NDN JRK CLP1 NOS3 THBS3 TSPYL6 RAVER1 SKI SUV39H2 PLAC8L1 PCDHB9 NYNRIN ISG20 PPP1R14A CTDSP1 UBAC1 GEMIN4 MAFG MTHFD2 GDF11 GABARAPL1 IAPP HGH1 ZNF697 SDC1 MAP3K11 SHMT1 H2BC21 NRARP LINGO2 EXTL2 CYTH4 CXCL3 GRAMD2B WDCP FABP5 ZC3H6 TLR5 NOS1AP WHRN H1-2 ABCA4 KLF2 HMGB3 CD48 NEURL4 PLEKHG1 KCNC3 MAGI1 GFI1 H2BC26 LCN2 GKAP1 DND1 DNAH10 ICMT SLC3A2 ZBED6 SLC9A3 FOXA1 PPP1R15A FEN1 COA3 ANKRD23 CASP2 TMEM9B PDF SEMA4G HLF POMGNT2 KLHL38 SEMA4D DRP2 FAM131B DARS2 TMEM164 WWC3 SPIN4 MARS2 MYC HBQ1 ZNF319 MYBL1 GAGE13 LRG1 KBTBD8 MRPS17 ZNF672 SMTNL1 C10orf105 LOC102724023 SGSH PTPDC1 ATP6V0D2 ZNF607 CD80 LMO2 CXXC5 OR8G5 MBD5 PMFBP1 JMJD4 RASGRP3 OSER1 GCSH MS4A4A THAP1 AREG ALX4 HNRNPAB MDM4 MSRB1 TBX3 TOR3A C1GALT1C1 RSRC2 DHRS3 MVK BCL2L11 PATZ1 MALSU1 APLF ZNF816-ZNF321P CCNE1 KICS2 FAM78A DHX33 RRAGC BEGAIN CTDP1 DYDC2 ESCO2 MED11 SPATA33 PRKD1 TBC1D3G FHIP1A ZNF765 ATF5 ZNF521 ADAM19 MIOX MCAT NXPH3 C2CD4A FOS IER5 FASTKD4 FJX1 KCNA7 AKAP19 NPFFR2 CD300A VSTM2A SUFU TMEM102 TIPE2 PEA15 ANKRD55 RPP14 MAPK6 MANSC1 CYBC1 FRZB PTCH1 ZNF454 GLUD2 SERINC4 CR2 NEDD4L SLC35C1 POU3F2 TRPS1 AGPAT5 PIM3 SNN LOC105372704 CXCR2 MYD88 SDCBP EGR1 FICD MYLK4 OVGP1 MSMO1 SUPT16H STAT5A SLC28A1 DNAAF10 H2AX PCDH11X RBFA TSEN2 PLXNA2 SLC8B1 GYG2 CCDC116 FCRL1 ZNF747 POLR3H SYT14 GAB2 ITGB1BP2 SNPH AMER1 ZNF891 IL33R TNFRSF9 NHLRC2 CNPY4 SRGAP1 POTEF CCBE1 POLR1G RGPD6 ZNF771 LRR1 DGCR2 STK40 HSPA1B CCNL1 SOSTDC1 CD5 PPARGC1B PRDM10 DHODH CELSR2 NDRG1 CEBPD CHRNA10 PATL2 FAM186A ARAP2 POLR1A BMX EFCAB8 KIF18B L3MBTL3 CACNA1I INPP1 SLC19A1 UBE2H PARS2 CCDC71 RASSF7 TMEM272 DAG1 CLIP4 HSPA13 DNAJB11 UBQLNL CEL MTERF3 ID3 G3BP1 CDCA4 ZFAND5 PHLDB1 BLOC1S4 GJD3 GPR162 SPOUT1 AREL1 BOLA2 CT47A3 USP20 WNT3 TMEM115 EFNA3 ACTB FANCM TP73 TRIM32 ZNF30 PCYOX1 SLC33A1 CLCN2 POTEB3 OTUD1 TBC1D3C ALDH8A1 TCF15 IFIT1 SLCO4A1 TNFRSF8 TRANK1 HOXB6 KCNJ13 RGS14 GRK5 IRX5 BEX2 SLC35G1 AMIGO2 TSGA10 EMILIN2 LOC100288966 TEF PANX3 GAS2L3 SCN4A APEX2 LPCAT2 IMP3 SQSTM1 RRP36 FAM120B CDKN1A CPEB2 NR4A1 LIPC PRXL2B SCRT2 SPSB1 MYO5B ID2 ALDH1B1 RAX2 FSTL4 MAK16 ABHD10 LYAR USP6 RAB5B ANKFN1 TANC2 TRPV6 WDR74 SSUH2 GP6 ABHD4 C1orf216 SEL1L CLCN6 ABLIM3 DUSP9 AAR2 AGMAT TRIB2 FSBP FAT1 SHQ1 OR8B12 AAK1 NUPR1 HMOX1 RENBP ABO NACC1 PRDM9 CCDC8 REL LOC112267992 ANKRD33 STAB1 RIT1 CACNG8 TMT1A CCDC17 CERS4 EXOC3L4 SEMA5A NEFH HTR3B TNFSF15 GUCA1B EPHB4 MXD1 TUBB1 SGK1 C22orf23 SCO2 TEDC1 PIK3R2 SVOPL PFAS CA4 SARAF ZHX3 FAM107B ARHGAP22 NCOA5 YPEL5 AKR1D1 SLC22A5 MYH10 SKP2 SLC17A7 SLAMF7 RDH10 TRPA1 FAM124B MAGEB16 ANKS4B ANKRD30B SREBF2 MSH6 TMEM125 N4BP2L1 ANKRD13B SAP30L ARID5A DNAJB9 MMACHC SPSB2 TARS2 MYOM1 SLC5A6 ACSM2B TLR1 MT1G CCDC186 APOBR SP2 REC8 KCTD7 IFIT2 ZNF382 ROM1 RELB CIMAP1C DAPP1 MYO18B METTL27 FBN2 NCEH1 ZFTA PLCH1 EPOP NHLH1 PANX1 ADAMTS6 CXCL11 IFFO2 MLH3 RUVBL2 FZD9 THEM6 KCP CAVIN1 SLC26A7 ACSM5 ALKBH4 THEM4 ODAD4 C1orf210 RRAGD CCR7 DERL3 TBX19 NCLN SAMD9 MIEF2 ELFN1 SMIM3 NFKBIE GOLGA6C LBR ZNF689 CNKSR2 THEMIS SAC3D1 SEC24A RBM33 ASB13 DUS2 PAQR8 BBC3 ALOX12 BRI3BP PASK ACHE CCDC9 DUSP10 GTPBP4 ZMIZ1 SH2D1A CBR1 LIMS4 SNAI1 RELL2 CREB5 YPEL4 MTCL2 VWA1 JADE2 IMPA2 PLXNA1 LHX9 ABCA1 COA4 CELSR3 INKA1 DCTPP1 PPP1R9B LDLR ZBED1 PLEKHF1 CBX6 FOSB PIWIL2 KRABD3 PELI1 HS1BP3 METRN FZD4 RB1CC1 EIF1B PPP1R16A ITPRIPL1 KCNG2 RAB11FIP1 HLX CLIP3 JAG2 OR51E2 MATK ZMYM5 TMEM41B ARMCX1 RPL7L1 SEMA7A PTPN21 CFAP157 TMEM52 DNAJB1 LOC102724159 CSMD2 RAB30 ZSCAN16 NPPA BCL6 ABAT GPR68 OVCH1 HSPB6 LRRC70 HHEX CA13 NUTM2E MOCS3 KLHL24 CCM2 MMRN2 ZNF175 LETM1 TNFAIP8L2-SCNM1 DDR2 FGD3 TSC22D3 DPH2 ANKS6 BSN PRG4 CHD2 APOL6 TNFRSF10C SH3BGR ASS1 PTGIR SGTB GPR85 MCIDAS FUT8 IL18RAP PRMT6 ADH6 SNRNP25 COG8 PRTN3 GTPBP2 PIK3R1 NAB2 ARMCX3 ANXA2R TOE1 SCRN1 DYRK1B MRPS26 MACF1 BRAT1 CAVIN2 PCDHA9 KCNJ8 RGPD8 GFPT1 SMIM29 SELENOK VSIG4 RPTOR ZNF48 GPRIN2 DHRS9 NHERF1 RGS16 RGS2 P2RX7 RIPK1 SLC7A11 MMP15 ATF3 MAP1LC3B2 ELAPOR1 MRM2 PCNX3 RAB26 CCDC174 ASIC4 KCTD15 RNF185 CCDC102A ENDOD1 TSHZ1 CLC NFE2L2 HLTF OXSM ACVRL1 OSCP1 KRT13 ATG2B FZD8 LRFN4 ZNF296 PRG3 MAGIX SPC25 POLR2D ZBTB43 SLC26A4 MARCKS TTC22 TCF19 CHID1 PNPLA8 C10orf71 UBC SPRR2D TREM1 CLEC4A PKDCC HSP90B1 PLPP3 NRROS SMAD7 GINS3 CCDC86 ZBTB45 SAMD4A PCNA POLR1F LRRC32 C6orf120 TSSK3 AS3MT GFRAL PALB2 MECR CRYBG1 CYTIP MIEF1 FUT1 MYBBP1A CRYAB TIGD3 HERPUD1 SLFN5 OLFML2A TMEM186 RAB31 AKAP1 ABCF3 CFD GDPD4 RGS9BP PCDH1 CLN8 CHAMP1 VAT1 ERV3-1 CPEB3 VASH1 HSDL1 IRS2 BARD1 KLHDC7B RFPL4B PNPLA1 EGFL7 SYT10 FASTKD3 RNF208 SIX1 HSD3B7 FUT4 MEX3B RASL11A IRF2BP1 HELZ NIBAN1 ETAA1 CCNO RASSF5 PDCD2L SPX DIXDC1 NDUFC2 IGFBP5 FTSJ3 PLGLB2 MATN1 SOX12 NEDD4 TNFRSF10B RHOB PPP2R5B MCCC2 SLFN14 AKR1B1 FOXA2 WBP1L IGFBP4 NAMPT MEX3A MKI67 C1orf226 RRP1B NPHS1 RIN3 ERVMER34-1 ZNF782 PNPO DNAJC3 IFIT3 PIM2 NDUFAF8 TMEM250 FCGR3B TUBB4B PNRC1 CENPV CABLES1 GYS1 OTUB2 MBD3 SACK1D HILPDA B3GALT2 NAT10 CCNE2 BTG3 NKX3-2 PAG1 ASPNAT DNAAF2 STEAP3 CLBA1 FIGNL1 PHB1 ZFAND3 NDOR1 ZNF143 HS6ST1 COL2A1 SIGLEC12 HSPA1A ARHGAP39 LRRC49 HVCN1 CHAC2 THAP7 PAX6 NAV2 WDR24 EGLN3 IFT20 URB1 CEBPE C1orf54 HYAL2 RPS6KA5 CD69 TOR1B TAF1D PEX12 PTPRH HPS6 CNGB1 SCAND3 DNAJC11 GASK1B PRKX STMN3 HELZ2 BSDC1 CELF2 CXADR H1-10 SRM MRPS34 CBFA2T3 CNN1 SLIT2 USH1G PRKAB2 FPGT-TNNI3K JAKMIP3 SPTBN1 HMGCLL1 LTV1 POLR3G LGALS3BP CPEB4 DNAH17 ARRDC4 ZBTB14 SFT2D3 HES1 GPR176 GAL3ST1 THOP1 RASGEF1B DUSP3 TRMT61A ZNF723 ZHX1-C8orf76 PRDM1 FRAT1 BBS10 ASPHD2 MRTO4 ID1 GNB1L RASSF8 PPAN MBLAC2 BTN2A2 PRG2 MBNL2 ERVFRD-1 IL11 TLCD1 THSD4 MNDA EID2B WDR4 GAMT TSLP DNAAF19 CD84 MMP14 ZNF778 CCDC85C CCL5 PRSS57 GAS2L1 MMP24 DSCC1 SUSD3 VWA5A PCDH12 RASGRP1 BCL2L1 GEM UQCC4 ADISSP TVP23B MCC MPV17L2 LAMC2 MS4A6A PRPH ZNF576 JMJD1C GP1BB TRIM47 CLSTN2 RAB20 OR8A1 NAALAD2 SRSF8 CAVIN4 GPRC5B GCHFR FAM180A ARMCX6 SESN2 FDXACB1 MID2 AEBP1 DUSP1 LIN28B GADD45A TLE3 TLCD3A ZIM3 RPS6KA1 RHBDL2 FPR3 DLL4 RRP1 MECOM AHNAK2 SFTPB OR2W3 THBS1 DACT3 ZNF311 IGSF3 SLC16A6 MRM3 DUSP8 AKNA ANKRD37 PPP1R15B JUN TET2 TWNK POGK SIGLEC5 PTK6 SRSF7 SLC35A4 ICOSLG UXS1 TMEM191C NR5A2 SNAPC4 PPEF2 ADARB2 ANO5 TP63 PGBD4 ZNF678 BCAR3 IL10RB C21orf91 CHST2 TBC1D3L C17orf58 GOLGA6L10 PLXNC1 PDE7B ZBTB16 SH3PXD2A TF TM4SF19 SLC6A16 KREMEN2 GDNF B4GAT1 LANCL3 RFPL1 C19orf25 FGF10 CLPTM1 SLC6A19 ZNRD2 DCHS1 TOMM5 SLC37A4 SYT11 ZMAT3 KLF1 KIT CTXN1 ZNF324B ZNF222 DEPDC7 EFNA4 CCNQ FNTB EBNA1BP2 ACE2 RECQL4 NAT1 C1QL3 ARSG EXOSC3 DEPP1 INKA2 PMPCA RALA TEX15 THAP9 BCS1L TMEM201 SURF6 CASTOR1 NSUN2 IFI16 COL1A2 TCP11L2 C1orf35 ENC1 KCNK5 NPTXR CTSK GRWD1 TMEM184A ST8SIA6 ZNF474 RABGGTB LOC100652777 CITED1 LRRC8E HS3ST3A1 CLIP1 ZNF777 UFSP1 IYD EID2 RAB27B ST3GAL2 UPF1 TMEM39A CT47A12 TNFRSF1B ABCB11 CXCL8 ANKRD63 OTX1 C6orf47 RGPD1 FREM1 GPATCH4 E2F2 EIF1 RAB9A F2R NFAT5 UHRF1 PTGES2 CISH ZBTB21 TMEM150C SLC16A9 EBPL ARHGAP11A TRUB2 BTRC CIRSR TMEM269 MYH15 NOP56 ULBP1 PAPPA2 CHPF2 HEG1 ZC3H4 MAPK8IP1 RHOF DCAF4L1 CMYA5 PGAP4 AARS1 KCNJ15 GAPDHS UBL4A SEMA4B PARP1 GPRIN1 PBOV1 LYSMD3 PES1 NETO2 EFNB2 STARD4 ALDH1L2 ATP8B2 RASL11B GNB3 RLIG1 TEDC2 CLK1 SEPTIN5 CCNI2 NECAP1 MLXIPL TP53TG3E IL17RB DNMT3A CHSY1 FILIP1L ZNF879 SOX18 KLF11 ZG16 TAS2R5 ACER2 WIPI1 KANK2 SLC41A1 TUFT1 KDM6B ANKRD53 IL32 INHBC RNASEH2C C4orf46 WDR18 CDCA7 CSTF2 SGCG CXCL2 ATP6V1C2 ATRIP HEMGN ICAM3 ZDBF2 RITA1 TUBA3E TAMALIN H2AC8 SIGLEC9 SYNGAP1 GEMIN7 NIF3L1 ADGRF3 SLC9A1 CHST14 THAP11 COLQ TNFAIP8 MKNK2 GAS6 TBC1D15 PRND KCTD12 KDM2B MRPS12 FGFR3 ANTKMT ETS1 SLC16A3 SGCB GTPBP3 HPGD FRG2C ELMO3 CREB3L3 SLC30A10 KLF4 RRM2 ACTC1 MRPL46 TAC1 TRIM2 BRCC3 ZNF460 CSF2RA LRRC47 PKD2L2 CLDN9 ANKRD30A SIGLEC7 SSH3 SLC25A25 GABRQ PPP1R3D TRIP13 WNT16 LMTK1 TCTN3 CDCA2 CRYBG2 SLC27A4 TOMM40L ABCB1 KNOP1 MUC3A NME1-NME2 MSC ZNHIT2 RRS1 HOXB4 IPO11 ZBTB42 HMBS PIK3R3 RGPD2 NOP16 DUSP4 CCDC146 ZBTB20 MAP10 WDR3 KRT17 TTC4 TIGD5 ADCY3 EFHC2 DDX31 PGBD2 CD93 RESF1 FOXD2 OR2F1 ST6GAL1 DDN MGAT3 CSK CD320 MRPL17 CASS4 MESD ARHGEF39 PRAF2 NFKBIA IDI2 XIRP1 TMEM223 UAP1L1 HSD11B2 ADAM15 OSR2 CFAP70 SLC33A2 UFM1 GALNT7 TNRC18 CSTF2T MINPP1 LINGO3 GABRR2 MAML3 MTRES1 PARD3B SLC40A1 CPT2 ZNF395 UTP15 NTHL1 DGCR8 TELO2 MIF HBP1 MRPL24 DLC1 STON2 XIAP LRRC37B FNIP1 IDI1 ANKRD10 TSEN54 ZNF587B INTS5 OR2T8 ACBD3 IL17B URB2 FBXO41 DHFR2 NCBP2AS2 SMIM12 ZC3H7A TRIB3 TBC1D3 ABHD16B SLC25A32 PAQR4 ERN1 NLRP12 SIPA1L2 IFIH1 RTN4 TFE3 HSPA5 RPP25L CACNA2D1 GPR63 CD101 DUSP16 DRC1 WDR17 PDE3B ZNF595 GOLGA8G GABRE MAP1B LHX6 MAP2K6 TRAF6 MTLN ZNF439 ZFP69 RAB8A CECR2 REXO4 DHCR7 LARGE2 FNDC3B BEX1 SLC41A2 PRR3 CPZ UGT2B17 FAAP100 SRD5A2 ZDHHC22 TANGO6 INAFM2 CSRNP1 DNHD1 TSSK6 FADD MCM3 SLAMF6 ASB18 ARID5B HAAO TIMM21 PIMREG PIP4K2B LZTS3 SULT1C2 DMGDH LMNTD1 ZFAND4 KHDC1 BDH1 CDIP1 GRHL1 NCR3LG1 ZNF883 OR4F21 CCDC188 GADD45B ASNS COL3A1 ARVCF KRT2 L1CAM KIAA2013 ABHD17C SLC25A19 SAMD8 KLHL4 ZNF572 FBXO32 OR2A1 PHKG1 ZNF362 JAG1 SAPCD2 CDC42EP4 ARID1A GDF15 LRRC39 BACH1 PATE4 RNF103-CHMP3 AFF4 LRRC45 NUP62 IL20RB POLR1B PAGR1 MYB CDS1 BEST1 POLE2 HBEGF FOXA3 CMTM6 ZBTB47 BACH2 NACAD CLCN3 ZNF239 SLC10A4 IGSF6 BCKDK NRTN CCDC85B PYCR3 TFAP2E ANKRD39 ATP6V1B2 CPO FGFR4 SAT1 VOPP1 EPX RAPGEF2 SEMA4C LHFPL5 C6orf132 TMEM97 TMEM88 ELAC1 FZD1 THSD1 NOL4L TUBB4A NEU1 HIC1 C1GALT1C1L DHRS13 TES FYB1 SLC22A4 PRKCQ ABHD15 CCDC51 ZDHHC23 FZD2 BICD1 TMEM231 AP4B1 RNF145 PRR4 LMNB1 TSC22D2 DLX1 BEND3 B3GNT8 ZBTB10 ARFRP1 USP51 OTULINL HIRA FFAR4 NEU3 KLF6 CEBPG NTSR1 SLC38A10 FAM53C CELF5 SLC39A3 SPRY2 AGBL3 LVRN EID3 OR2H2 MGAT1 GCLM HOXB5 PTGFRN BCO2 ATP1B1 STOML1
Column: mmc5.xlsx-Sheet1-Gene
Caption: Supplementary Table 5.xlsx

Paper: PMC9761710
